Source: Rummagene, which extracts columns of genes from supplementary tables. Genes are given as human symbols even where the study used another organism, and not in the table's order.

Genes (42): ACKR1 ACTA2 AKAP12 ALDOB AQP2 ATP6V1G3 C1QA C1QB CALB1 CD14 CD2 CD3D CD3E CD68 CD79A CLDN16 CLDN5 CUBN FCN1 FHL2 JCHAIN LRP2 LYZ MRC1 MYH11 MYL9 MYLK MZB1 NCOR2 NPHS2 PECAM1 PODXL SLC12A1 SLC12A3 SLC13A1 SLC26A7 SLC4A1 SLC8A1 TAGLN UMOD VCAN VWF
Column: fmed-09-869284.nxml--Unnamed_0
Caption: and 9,182 kidney cells in healthy subjects were retained for the downstream analysis (Supplementary **Table 1**)  Markers for different cell types based on their cell lineageCD2CD3ECD3DTRACCD79AJCHAINMZB1IGHG1LYZVCANCD14FCN1CD68MRC1C1QAC1QBACTA2TAGLNMYLKMYH11MYL9FHL2AKAP12NPHS2PODXLPTPROPECAM1VWFCLDN5ACKR1CUBNSLC13A1LRP2ALDOBUMODSLC12A1CLDN16SLC12A3CALB1SLC8A1SLC26A7SLC4A1ATP6V1G3AQP2

Paper: PMC9355751
